Paper: PMC11496634
Gene lists read by software from the paper's tables and supplementary files (Rummagene). Names were converted to human gene symbols, whatever the organism studied; row order is not kept.

Column: 41392_2024_1988_MOESM1_ESM.pdf-9-IL-2
Genes (8): IL22, IL27, IL3, IL31, IL4, IL5, IL6, IL7

Column: 41392_2024_1988_MOESM1_ESM.pdf-9-IL-8
Genes (9): CCL2, CCL7, CCL8, CXCL10, CXCL11, CXCL9, IL9, LIF, MIF

Column: 41392_2024_1988_MOESM2_ESM.xlsx-Fig_3a_c-h-Fig_3a
Genes (8): CD14, CD19, CD38, CD4, ENTPD1, FOXP3, IL7R, NCAM1

Column: 41392_2024_1988_MOESM2_ESM.xlsx-Fig_4b_e-f-Unnamed_2
Genes (15): CCR7, CTLA4, ENTPD1, HAVCR2, IFIT1, IFIT3, ISG20, LAG3, MKI67, NR4A1, PCNA, PDCD1, SELL, TNFRSF4, TNFRSF9
